Source: Rummagene, which extracts columns of genes from supplementary tables. Genes are given as human symbols even where the study used another organism, and not in the table's order.

Genes (25): ALK, KRAS, CTNNB1, EGFR, MET, IDH1, PIK3CA, KIT, NRAS, ERBB2, FGFR3, FGFR2, BRAF, GNAQ, JAK2, SMO, PDGFRA, MAP2K1, FGFR1, HRAS, GNA11, AKT1, IDH2, RET, APC
Column: 428_2018_2411_MOESM4_ESM.xlsx-Sheet1-Low_quality_sequencing; 428_2018_2411_MOESM3_ESM.xlsx-Sheet1-Acrometrix_Hotspot_Control_-_Targeted_variants; 428_2018_2411_MOESM2_ESM.xlsx-Limits_of_detection-Unnamed_4
Caption: 6.6%, CV 0.22 and 132/140 (94.2%, mean VAF 10.6%, CV 0.23), respectively, was identified (**S4**)  Variation (XLSX 42 kb)

Genes (11): ALK, FGFR3, HRAS, KIT, NRAS, IDH1, KRAS, PDGFRA, PIK3CA, CTNNB1, FGFR2
Column: 428_2018_2411_MOESM1_ESM.xlsx-REF2-Unnamed_1
Caption: variants, REF 5 (131 variants), REF 6 (9 variants) and REF 7 (9 variants) (**S1**)  Reference sample details (XLSX 35 kb)

Genes (5): NRAS, KIT, BRAF, EGFR, KRAS
Column: 428_2018_2411_MOESM1_ESM.xlsx-REF3-Unnamed_1
Caption: variants, REF 5 (131 variants), REF 6 (9 variants) and REF 7 (9 variants) (**S1**)  Reference sample details (XLSX 35 kb)

Genes (24): ERBB2, SMO, PIK3CA, APC, IDH1, KIT, NRAS, FGFR1, PDGFRA, MET, AKT1, HRAS, CTNNB1, ALK, GNA11, FGFR3, FGFR2, EGFR, RET, JAK2, BRAF, KRAS, GNAQ, IDH2
Column: 428_2018_2411_MOESM1_ESM.xlsx-REF4-Unnamed_1; 428_2018_2411_MOESM1_ESM.xlsx-REF5-Unnamed_1
Caption: variants, REF 5 (131 variants), REF 6 (9 variants) and REF 7 (9 variants) (**S1**)  Reference sample details (XLSX 35 kb)

Genes (5): BRAF, PDGFRA, FGFR3, EGFR, RET
Column: 428_2018_2411_MOESM1_ESM.xlsx-REF6-Unnamed_1
Caption: variants, REF 5 (131 variants), REF 6 (9 variants) and REF 7 (9 variants) (**S1**)  Reference sample details (XLSX 35 kb)

Genes (8): IDH1, KRAS, EGFR, RET, PDGFRA, KIT, NRAS, FGFR3
Column: 428_2018_2411_MOESM1_ESM.xlsx-REF7-Unnamed_1
Caption: variants, REF 5 (131 variants), REF 6 (9 variants) and REF 7 (9 variants) (**S1**)  Reference sample details (XLSX 35 kb)

Paper: PMC6182325
